Paper: PMC5534246
Source: Rummagene, which extracts columns of genes from supplementary tables. Genes are given as human symbols even where the study used another organism, and not in the table's order.

Column: 12886_2017_529_MOESM1_ESM.docx-0-TF_name
Caption: allele is located in the binding motifs of several transcription factors, including specificity protein **1**  The transcription factor binding sites overlapping rs7278468. This is the raw data of the in-silico analysis. (DOCX 52 kb)
Genes (6): E2F6, KLF16, CTCF, SP3, SP2, SP1
